Gene lists read by software from the paper's tables and supplementary files (Rummagene). Names were converted to human gene symbols, whatever the organism studied; row order is not kept.

Genes (5): ADAMTS3, CCBE1, FAT4, FLT4, VEGFC
Column: fbioe-06-00007.nxml--GENE

Paper: PMC5816233
